Paper: PMC3602460
Gene lists read by software from the paper's tables and supplementary files (Rummagene). Names were converted to human gene symbols, whatever the organism studied; row order is not kept.

Column: pone.0058705.pdf-0-Unnamed_0
Genes (6): BAG6, C6orf47, CLIC1, GPANK1, MSH5, PRB3
